Paper: PMC7653056
Gene lists read by software from the paper's tables and supplementary files (Rummagene). Names were converted to human gene symbols, whatever the organism studied; row order is not kept.

Column: fonc-10-577072.nxml--Gene
Caption: could be used to predict melanoma prognosis were selected: PRADC1, FKBP4, RCC1, and GBP1 (**Table 4**)  Identification of hub prognostic mRNAs through univariate cox regression-lasso regression-multivariate cox regressionHRHLA-DPA1GBP1FGL2LCP2FKBP4RCC1IFIT3C1RPRADC1ATP1B1PJA2RDXSLC25A3
Genes (14): IFIT3, HLA-DPA1, HR, GBP1, RDX, PRADC1, FKBP4, LCP2, C1R, RCC1, SLC25A3, PJA2, FGL2, ATP1B1
